Source: Rummagene, which extracts columns of genes from supplementary tables. Genes are given as human symbols even where the study used another organism, and not in the table's order.

Genes (7): ABO DBP GSTT1 IFITM3 IL6 SLC6A20 TMPRSS2
Column: main.nxml--Gene
Caption: receptors ACE2 (angiotensin I converting enzyme 2), TMPRSS2 (transmembrane protease, serine 2) and CD26 **Table 1**  list of genes involved in the infection by Covid19ACE 2TMPRSS2CD26 (DPP4)IFITM3HLAABOSLC6A20GSTT1DBPIL6

Paper: PMC7906531
